Source: Rummagene, which extracts columns of genes from supplementary tables. Genes are given as human symbols even where the study used another organism, and not in the table's order.

Genes (281): ACTA2, ACVR2A, ADAMTS12, ADAMTSL1, AJUBA, AKR1B1, AKR1C2, AMOT, AMPH, ANKRD13A, ANLN, ANXA6, ARNT2, ATF3, B3GALT2, BARD1, BIRC5, BUB1, BUB1B, C1QTNF2, CAP2, CASP1, CCDC102B, CCNA2, CCNB1, CCNB2, CCND2, CD55, CDC20, CDC25B, CDCA7, CDCA8, CDK1, CDKN3, CEBPG, CENPA, CENPH, CENPP, CENPU, CILK1, CKB, CMIP, CNN1, CNN2, COG6, COL1A1, COLEC12, CPAP, CREB5, CRIP1, CTH, CTSC, CYLD, DAAM2, DAB2IP, DAPK1, DDIT3, DEPDC1, DERL1, DISC1, DLGAP5, DLX2, DMD, DTL, DUSP6, DZIP3, EFEMP1, EFNA5, EFNB2, EGFL6, EIF1B, EMILIN1, ENAH, EPB41L2, EPHA3, ERRFI1, ESPL1, EVL, EYA1, EYA2, FAM167A, FAM171B, FDPS, FEN1, FGF2, FGFR2, FKBP5, FLNA, FOXRED2, FZD8, GAB2, GALT, GBE1, GDF5, GFPT2, GIMAP2, GINS1, GINS2, GINS4, GJB2, GLT8D2, GNE, GOLT1B, GOT1, GRIA3, GTPBP2, HERPUD1, HEY1, HK2, HMGA1, HMGCS1, HMMR, HSPB3, HYOU1, ICAM1, ICAM3, IFT81, IGFBP1, IGFBP6, IL6, IL6R, IRAK2, KAT2B, KCNJ6, KIF11, KIF18A, KIF20A, KNL1, KRAS, KYNU, LAMA4, LAMP3, LEPR, LIN7A, LPAR6, LUM, MAD1L1, MAD2L1, MAFG, MATN2, MBOAT1, MDK, METTL1, MEX3B, MIA2, MID1, MKNK2, MKX, MPPED2, MXD1, MYH10, MYLIP, NABP1, NAMPT, NCAPG, NDC80, NDRG1, NEK2, NEK6, NEXN, NFE2L3, NFKBIA, NRBF2, NTNG1, NUF2, OGN, OIP5, PACC1, PARD6G, PARP1, PARP9, PBK, PDLIM1, PEG10, PIK3R1, PLA2G4A, PLAAT4, PLAT, PLAU, PLAUR, PLXDC2, PNP, POLE3, PON2, PPIF, PRKCA, PRKD1, PRMT6, PTGS2, PTK7, PTPDC1, PTTG1, PYCARD, PYGL, QPRT, RALA, RALGPS2, RASSF7, RBMS3, RCAN2, RHOB, RHOBTB3, RHPN2, RPS6KA5, RUNX1T1, SAMHD1, SAP30, SAT1, SCLT1, SDC1, SELENBP1, SELENOS, SERPINB2, SERPINB8, SERPINB9, SERPINE1, SERPINH1, SETMAR, SH3GL2, SIPA1L1, SIX1, SKA1, SKA2, SLC1A1, SLC2A12, SLC3A2, SMAD3, SMARCA1, SNAI2, SNCA, SNCAIP, SNTB2, SOCS3, SORD, SORT1, SPC25, SPP1, SPRY2, STAT3, STK17B, STMN1, STOM, STX11, SUCO, SYNC, TAF13, TAGLN, TBC1D15, TCAF1, TENT5A, TGDS, TGIF1, THBS2, THRB, THSD4, TICAM1, TK1, TMEM14A, TMEM25, TMOD2, TMPO, TNFAIP3, TNIP1, TOP2A, TPM1, TPM2, TPX2, TRIB3, TRIP13, TSC22D3, TTK, UAP1, UBE2C, USP37, VCL, VLDLR, WWC1, YWHAH, ZBTB21, ZEB1, ZWINT
Column: Supplementary_Data9.xlsx-table_S9-Unnamed_2
Caption: as cyclin B1 (PC, 0.922838) and non-SMC condensin I complex subunit G (PC, 0.975156; **Table SIX**)  Supporting Data

Genes (313): ACTA2, ACVR2A, AKR1B1, AKR1C1, ALKBH7, AMOT, AMOTL2, ANXA6, ARMC9, ATAD2, ATF3, ATL2, ATP2A3, BARD1, BEX1, BEX2, BIRC5, BMAL1, BUB1, BUB1B, C1RL, C4orf33, CALD1, CASP1, CCNA2, CCNB1, CCNB2, CD58, CDC20, CDC25B, CDC42EP3, CDC7, CDCA8, CDK1, CDKN3, CEBPG, CENPA, CENPF, CENPH, CENPP, CENPU, CEP55, CHN1, CILK1, CKB, CMBL, CMIP, CNN1, CNN2, CNN3, COL14A1, COL1A1, COLEC12, CREB3L1, CREM, CSRNP1, CTH, CTNNAL1, CTTNBP2, CYFIP2, DAB2IP, DDIT3, DENND2B, DERL1, DHCR7, DIAPH3, DISC1, DMD, DNAJB9, DNAJC12, DPH2, DTL, DUSP6, DZIP3, E2F7, EFEMP1, EFNA5, EFNB2, EGFL6, EIF2AK3, EMILIN1, EML4, ENAH, EPB41L2, EPHA3, EPHX1, ERRFI1, ESPL1, EVL, EYA1, EYA2, FABP3, FBN2, FDPS, FEN1, FGF2, FGFR2, FKBP9, FLNA, FOXF2, FUT8, GAB2, GALNT12, GALT, GAS6, GBE1, GDF5, GFPT1, GINS1, GINS2, GINS4, GK, GLI3, GNG2, GOLT1B, GOT1, GPRASP1, GTPBP2, GUCY1B1, HERPUD1, HEY1, HK2, HMGA1, HMGCS1, HMMR, HOMER1, HSPA2, HYOU1, ICAM1, IFT81, IL6, IL6R, ITGA2, JADE1, JPT1, KAT2B, KIF11, KIF18A, KIF20A, KNL1, KRT34, LAMB1, LDOC1, LEPR, LIN7A, LOXL2, LPCAT3, LRIG3, LRP5, LRP8, LRRC49, LXN, MAD1L1, MAD2L1, MAFG, MAFK, MAGEH1, MAGI1, MAOA, MATN2, MEF2D, MEX3B, MID1, MRPL2, MRPL55, MYH10, MYL9, MYLIP, MYLK, MYO1B, NAMPT, NCAM1, NCAPG, NDC80, NDRG1, NEK2, NEK6, NEXN, NFKBIA, NR2F2, NUF2, OIP5, OLFML3, PALLD, PARD6G, PARP1, PARP9, PBK, PCLAF, PDLIM1, PDZRN3, PEG10, PGM3, PHLDA2, PIGA, PIK3R1, PLA2G4A, PLAAT4, PLAT, PLAU, PLAUR, PLSCR4, PLXDC2, PNMA8A, PNP, POLE3, POLR3D, PON2, PPP3CC, PRC1, PRKCA, PRKD1, PRMT6, PRSS23, PRTFDC1, PTGES, PTGS2, PTN, PTPRR, PTTG1, PYCARD, PYGL, RALA, RALGPS2, RASSF7, RECK, RELB, REV3L, RHOB, RHOBTB3, RHPN2, RIPK2, RPL27A, RRM2, SACK1D, SAMHD1, SAP30, SCIN, SCLT1, SDC1, SELENBP1, SELENOS, SERPINB2, SERPINE1, SERPINH1, SETMAR, SH3GL2, SHCBP1, SIPA1L1, SIX1, SKA1, SKA2, SLC2A1, SLC31A1, SLC35E1, SLC3A2, SLC7A5, SMAD3, SNAI2, SNCA, SNCAIP, SNTB2, SOCS3, SORD, SPC25, SPP1, SPRY2, STAT3, STK17B, STMN1, STOM, STX11, SULF2, SYTL2, TAGLN, TBC1D15, TBC1D2B, TBL1XR1, TCAF1, TDP2, TGIF1, THRB, TICAM1, TIMP3, TJP2, TK1, TMEM131L, TMPO, TNFAIP3, TNIP1, TOP2A, TPM1, TPM2, TPX2, TRIB3, TRIP13, TTK, TUBE1, UAP1, UBE2C, UGDH, UTRN, VCL, VLDLR, WTAP, WWC1, YWHAH, ZBTB21, ZCCHC17, ZEB1, ZHX1, ZSCAN31, ZWINT
Column: Supplementary_Data9.xlsx-table_S9-Unnamed_3
Caption: as cyclin B1 (PC, 0.922838) and non-SMC condensin I complex subunit G (PC, 0.975156; **Table SIX**)  Supporting Data

Paper: PMC7411417
